Paper: PMC6203380 (part 4 of 4)
Source: Rummagene, which extracts columns of genes from supplementary tables. Genes are given as human symbols even where the study used another organism, and not in the table's order.

Column: pgen.1007688.s015.xls-HSA_SEED_BP_list-Unnamed_1
Genes (40): ARF1, ASF1B, BAG6, BCAP31, BIRC2, BLOC1S6, CALM1, CDK6, DLG1, ELOC, EPN1, ERBB3, FHL2, FXR2, GSK3B, GTF2F1, HDAC2, HDAC5, MAP3K10, MYC, NCOR1, NINL, PAICS, PCBD1, PRKCA, PSMD11, PSMD2, PTEN, RAN, RELA, RHOA, SF3A2, SMAD1, SNAP25, SPTBN1, TRAF6, TRIP13, UBE2I, UNC119, VCP

Column: pgen.1007688.s015.xls-HSA_SEED_BP_list-Unnamed_2
Genes (625): AADAT, AAR2, ABCA3, ABCB7, ABCD2, ABHD12, ABHD3, ACBD3, ACER2, ACTL6B, ACTN1, ACYP1, ADD1, ADHFE1, ADI1, ADISSP, ADK, ADO, ADRA1A, AFG3L2, AGAP1, AGK, AGL, AGPS, AHCY, AKAP13, AKR1B1, ALDH4A1, ALDOA, ALG9, ALS2, AMD1, ANAPC7, ANKRD49, AP1B1, AP1G1, AP1M1, AP2M1, ARF6, ARGLU1, ARHGAP17, ARIH1, ARL5B, ARL6IP5, ARPC2, ARPP19, ARV1, ASCC2, ASCL1, ASL, ASRGL1, ATAT1, ATF7IP, ATG7, ATG9A, ATOSA, ATP6V0A1, ATP7A, ATXN2, ATXN7L3, AUH, B4GALT7, B9D2, BAG2, BBS4, BBS9, BBX, BCAS2, BCAT1, BCORL1, BICC1, BICD1, BLOC1S1, BLVRB, BMP2K, BNIP2, BRD7, BRSK1, BTBD10, BTBD3, BTF3L4, BUB1, BUB3, BUD23, C3orf38, C5orf22, C6orf136, CAPN9, CARHSP1, CASP7, CCDC174, CCDC22, CCDC43, CCND2, CCNG2, CCNH, CDA, CDIP1, CDK14, CDK5, CDKAL1, CDO1, CEP104, CEP135, CFAP52, CHAT, CHD2, CHIC2, CHKB, CHLSN, CHRD, CHTF18, CIB2, CLINT1, CLNS1A, CLP1, CLSTN2, CLTC, CLXN, CNEP1R1, CNTNAP2, CNTROB, COA5, COG2, COLEC11, COPG1, COPS3, CORIN, COX5B, CPOX, CPSF2, CRIPT, CRY2, CS, CSPG4, CTNNA2, CTNNBL1, CTSF, CUL2, CWF19L1, CYB5A, CYB5R3, CYP3A4, DAB2, DARS1, DAXX, DBT, DCAF1, DCC, DCTN2, DCTN4, DCTN5, DCUN1D4, DDX1, DDX31, DDX46, DEAF1, DGKE, DHH, DHRS7, DIP2C, DNAH7, DNAJC8, DNAL1, DPEP1, DPM1, DPYD, DRC1, DSCAML1, DTNA, DTNB, DUS2, DUSP7, DYNLRB2, DYNLT5, ECH1, ECI1, ECPAS, EFHD1, EHMT2, EIF1, EIF2B1, EIF2B5, EIF4EBP2, ELMO1, ELOB, ELOVL6, EMC2, EMC7, EMX1, EMX2, EPB41L3, EPB41L4A, EPC1, EPS15L1, ERI2, ERMP1, ERP29, ETFA, EVI5L, EXOC4, FAM13C, FAM151B, FAM193A, FAM50A, FASTKD4, FDX1, FDXR, FHOD3, FITM2, FKBP6, FLCN, FOXB1, FRRS1, FUZ, GABARAP, GAK, GALNT1, GBF1, GCAT, GCC1, GEMIN5, GFM1, GINS1, GIPC1, GLOD4, GMPPA, GNG13, GPI, GPR158, GSTZ1, GTF2A1, GTF3A, GUCY2F, H1-5, H2AZ1, H2AZ2, H3-3A, H3-3B, HDLBP, HEATR3, HECA, HIBCH, HIP1R, HMCES, HMGCL, HNRNPL, HPS4, HSD17B4, HSPA4L, HTRA2, HTT, HUWE1, IBA57, IFT122, IGSF9, IKZF5, ILF2, ING2, INTS10, INTS11, IPO13, IPO5, ITPR1, KANSL3, KAT7, KAZN, KCNH5, KCNJ12, KCNMA1, KCNT2, KIAA0319, KIF16B, KIF3A, KLHDC4, KPNA3, LAMP1, LAMTOR4, LMX1A, LMX1B, LRP11, LRRC20, LRRN2, LTAP1, LTN1, LUC7L, MAF, MAP2K4, MBD2, MBD5, MBOAT2, MCC, MCMBP, MCPH1, MEF2A, MEGF8, METTL18, MFF, MKLN1, MKNK2, MLX, MNAT1, MOGAT2, MON1A, MORN3, MOV10L1, MPDZ, MPHOSPH6, MPV17, MRGBP, MROH1, MRPL10, MRPL16, MRPL19, MRPL21, MRPL22, MRPL28, MRPL33, MRPL50, MRPL54, MRPS15, MRPS26, MRPS28, MSL1, MSL3, MTAP, MTF2, MTMR10, MTPN, MTTP, MUSK, MYH10, MYLIP, MYO7A, NAA50, NAP1L1, NCAM2, NDUFA2, NEGR1, NEUROG2, NF2, NFS1, NGDN, NHP2, NME7, NOC3L, NOCT, NOS1, NPRL3, NR4A2, NRCAM, NRXN3, NTAQ1, NUP205, OCIAD1, OGG1, OSBPL8, OXCT1, PA2G4, PABIR1, PACSIN2, PAH, PALS1, PANK4, PAPOLA, PATL1, PAX3, PAX6, PBX1, PCBP3, PCDH15, PCF11, PCGF3, PCK2, PCYT2, PDE1C, PDSS2, PDZD8, PEX11G, PGGHG, PGGT1B, PGM1, PGM3, PHAF1, PHLDB1, PI4KB, PIGU, PIK3C2A, PIK3C2B, PIKFYVE, PITRM1, PIWIL1, PLA2G12A, PLAA, PLD2, PLD3, PLEKHH2, PLG, PLIN3, PLK4, PLXDC2, PNN, POFUT2, POLQ, PORCN, PPCDC, PPEF2, PPIL2, PPM1B, PPM1E, PPP3CA, PPP4R3A, PPP6R1, PRDX4, PRDX5, PRKAR2A, PRKCD, PRMT5, PRPS1, PSEN2, PSMC2, PSMD9, PTGDR, PTK2, PTPN4, PTRHD1, QRSL1, RAB14, RAB3GAP2, RAB4A, RAB8A, RANBP2, RAPH1, RASSF9, RBM10, RBM22, RBM42, RBM5, REEP2, RER1, RGN, RIC8B, RINT1, RNF115, RNF13, RNF181, ROBO2, RPIA, RPL36AL, RPLP1, RPP25L, RPS3A, RSBN1, RTCB, RUFY3, RXRA, SACM1L, SAMHD1, SARDH, SARS2, SASS6, SBK1, SCAI, SCMH1, SCO1, SCYL1, SEC14L1, SEC14L2, SELENBP1, SERHL2, SETDB1, SF3B1, SFSWAP, SGCD, SGPL1, SGSH, SH3GL1, SIK2, SLC18A3, SLC25A11, SLC25A15, SLC25A25, SLC25A51, SLC25A52, SLC35A2, SLC5A7, SLC66A3, SLC7A2, SLC7A3, SLU7, SMC3, SMC6, SMG6, SMPDL3B, SMU1, SNAP29, SNRK, SNTB1, SPACA5, SPACA5B, SPAG9, SPCS3, SPRED1, SPRTN, SRCAP, SREBF1, SRSF2, SSBP3, STARD3, STMN1, STX17, SUCLG2, SUSD2, SVIP, SYT12, TACR3, TAF10, TAF12, TAF8, TAOK1, TARS1, TBC1D22B, TBCC, TBK1, TBX20, TCAIM, TCF25, TCF7L2, TEC, TECPR2, TFAP2A, TFAP4, TFB1M, THOC5, TIMP2, TK2, TLE3, TM9SF3, TMEM167A, TMEM179, TMEM18, TMEM184B, TMEM185B, TMEM198, TMEM214, TMEM222, TMEM43, TMEM47, TMEM53, TMEM64, TMPRSS15, TMTC2, TNK2, TNPO1, TNS3, TONSL, TOX, TRA2A, TRAPPC11, TRAPPC4, TRAPPC6B, TRIM3, TRMT44, TRMT6, TRPT1, TSC2, TSHZ3, TSN, TSPAN6, TTC7B, TTN, TUBGCP2, TYMS, UBA52, UBASH3B, UBE2A, UBE2G1, UBE2L3, UBE2R2, UBE4A, UBLCP1, UBQLN1, UBR2, UBXN1, UBXN6, UBXN7, UFC1, UGT2B4, UNC5B, USH1G, USP12, USP14, USP20, VAMP2, VAMP7, VAV2, VEGFC, VPS13D, VPS25, VPS29, VPS33A, VPS35L, WARS2, WDHD1, WDR55, WDR70, WDR91, WNT4, WTIP, WWOX, XDH, XPR1, YME1L1, YPEL5, ZDHHC3, ZFR2, ZMAT5, ZMPSTE24, ZMYM4, ZNF207, ZNF423, ZNF800, ZNFX1, ZNHIT1, ZW10

Column: pgen.1007688.s015.xls-HSA_SEED_BP_list-Unnamed_3
Genes (39): ARF1, ASF1B, BAG6, BCAP31, BIRC2, BLOC1S6, CALM1, CDK6, DLG1, ELOC, EPN1, ERBB3, FHL2, FXR2, GSK3B, GTF2F1, HDAC2, HDAC5, MAP3K10, MYC, NCOR1, NINL, PAICS, PCBD1, PRKCA, PSMD11, PSMD2, RAN, RELA, RHOA, SF3A2, SMAD1, SNAP25, SPTBN1, TRAF6, TRIP13, UBE2I, UNC119, VCP

Column: pgen.1007688.s015.xls-HSA_INPARALOG_BP_list-Supplementary_table_S7-1_Human_inparalogs_and_binding_partners
Genes (1005): AADAT, AAK1, AAR2, ABCA3, ABCB7, ABCD1, ABCD2, ABHD1, ABHD12, ABHD12B, ABHD3, ACBD3, ACER2, ACTL6A, ACTL6B, ACTN1, ACTN2, ACTN4, ACYP1, ADA2, ADD1, ADD2, ADD3, ADHFE1, ADI1, ADISSP, ADK, ADO, ADRA1A, AFG3L2, AGAP1, AGAP2, AGAP3, AGK, AGL, AGPS, AHCY, AKAP13, AKR1B1, AKR1B10, ALDH4A1, ALDOA, ALDOB, ALDOC, ALG9, ALPG, ALPI, ALPL, ALPP, ALS2, ALS2CL, AMD1, ANAPC7, ANKRD49, ANKS4B, AP1B1, AP1G1, AP1M1, AP2B1, AP2M1, APBB1IP, ARF6, ARGLU1, ARHGAP17, ARHGAP44, ARHGEF18, ARHGEF2, ARIH1, ARL5A, ARL5B, ARL6IP5, ARPC2, ARPP19, ARV1, ASCC2, ASCL1, ASRGL1, ATAT1, ATCAY, ATF7IP, ATG7, ATG9A, ATG9B, ATOSA, ATP1B1, ATP1B2, ATP1B3, ATP1B4, ATP6V0A1, ATP6V0A4, ATP6V0E1, ATP7A, ATP7B, ATXN2, ATXN2L, ATXN7L3, AUH, AWAT1, AWAT2, B4GALT7, B9D2, BAG2, BBS4, BBS9, BBX, BCAS2, BCAT1, BCAT2, BCORL1, BICC1, BICD1, BICD2, BLOC1S1, BLVRB, BMP2K, BNIP2, BNIPL, BRD7, BRSK1, BRSK2, BTBD10, BTBD3, BTBD6, BTF3, BTF3L4, BTK, BUB1, BUB3, BUD23, C3orf38, C5orf22, C6orf136, CAPN1, CAPN2, CAPN9, CARHSP1, CASP3, CASP7, CCDC174, CCDC22, CCDC43, CCND1, CCND2, CCND3, CCNG1, CCNG2, CCNH, CDA, CDC34, CDC7, CDIP1, CDK14, CDK5, CDKAL1, CDO1, CEP104, CEP135, CFAP52, CHAT, CHD1, CHD2, CHDH, CHIC1, CHIC2, CHKA, CHL1, CHLSN, CHRD, CHRNA2, CHRNA3, CHRNA4, CHRNA6, CHTF18, CIB2, CIB3, CLINT1, CLNS1A, CLP1, CLSTN1, CLSTN2, CLSTN3, CLTC, CLTCL1, CLXN, CNBD2, CNEP1R1, CNTNAP1, CNTNAP2, CNTNAP3, CNTNAP3B, CNTNAP4, CNTNAP5, CNTROB, COA1, COA5, COG2, COLEC11, COPG1, COPS3, CORIN, CORO1A, CORO1B, CORO1C, CORO6, COX5B, COX6A1, COX6A2, CPOX, CPSF2, CPT1B, CRIPT, CRY1, CRY2, CS, CSDC2, CSPG4, CSRP1, CSRP2, CSRP3, CTNNA1, CTNNA2, CTNNBL1, CTSF, CUL2, CWF19L1, CYB5A, CYB5B, CYB5R1, CYB5R3, CYP3A4, CYP3A43, CYP3A5, CYP3A7, DAB1, DAB2, DARS1, DAXX, DBT, DCAF1, DCC, DCTN2, DCTN4, DCTN5, DCUN1D4, DCUN1D5, DDX1, DDX31, DDX46, DEAF1, DGAT2, DGAT2L6, DGKE, DHH, DHRS7, DIP2A, DIP2B, DIP2C, DNAH7, DNAJC6, DNAJC8, DNAL1, DPEP1, DPM1, DPY30, DPYD, DRC1, DSCAM, DSCAML1, DTNA, DTNB, DUS2, DUSP6, DUSP7, DUSP9, DYNLRB2, DYNLT5, ECH1, ECI1, ECPAS, EFHB, EFHD1, EFHD2, EHMT1, EHMT2, EIF1, EIF1B, EIF2B1, EIF2B5, EIF4EBP1, EIF4EBP2, ELMO1, ELMO2, ELOB, ELOVL6, EMC2, EMC7, EMX1, EMX2, ENSA, EPB41, EPB41L1, EPB41L2, EPB41L3, EPB41L4A, EPC1, EPC2, EPS15, EPS15L1, ERI2, ERMP1, ERP29, ETFA, EVI5, EVI5L, EXOC4, FAM13A, FAM13B, FAM13C, FAM151A, FAM151B, FAM193A, FAM50A, FAM50B, FASTKD4, FAT1, FAT2, FAT3, FDX1, FDXR, FHOD3, FITM2, FKBP6, FLCN, FOXB1, FOXB2, FRRS1, FUZ, GABARAP, GAK, GALNT1, GALNT13, GBF1, GCAT, GCC1, GEMIN5, GFM1, GINS1, GIPC1, GIPC2, GIPC3, GLOD4, GMPPA, GNG13, GPI, GPR139, GPR158, GRHPR, GSTZ1, GTF2A1, GTF3A, GUCY2D, GUCY2F, H1-1, H1-2, H1-3, H1-4, H1-5, H1-6, H2AZ1, H2AZ2, H3-3A, H3-3B, HDLBP, HEATR3, HECA, HGF, HIBCH, HIP1, HIP1R, HMCES, HMGCL, HMGCLL1, HNRNPA1, HNRNPA1L2, HNRNPA2B1, HNRNPA3, HNRNPL, HNRNPLL, HPS4, HSD17B4, HSPA4, HSPA4L, HSPH1, HTRA2, HTRA3, HTT, HUWE1, IBA57, IFT122, IGSF9, IHH, IKZF5, ILF2, ING1, ING2, INTS10, INTS11, IPO13, IPO5, IST1, ITK, ITPR1, ITPR2, ITPR3, JPH4, KANSL3, KAT7, KAZN, KCNH1, KCNH5, KCNJ12, KCNJ14, KCNJ2, KCNJ4, KCNJ5, KCNJ9, KCNMA1, KCNT1, KCNT2, KCTD20, KIAA0319, KIAA0319L, KIF16B, KIF19, KIF3A, KLHDC4, KMT2D, KPNA3, KPNA4, L1CAM, LAMP1, LAMP2, LAMTOR4, LEF1, LIMD1, LIPA, LIPF, LIPJ, LIPK, LIPM, LIPN, LMX1A, LMX1B, LPA, LRP11, LRRC20, LRRN1, LRRN2, LRRN3, LSAMP, LTAP1, LTN1, LUC7L, LUC7L2, LYZL4, MAF, MAFA, MAFB, MAP2K4, MAPK8IP3, MBD2, MBD3, MBD5, MBOAT1, MBOAT2, MCC, MCMBP, MCPH1, MEF2A, MEF2C, MEF2D, MEGF8, METTL18, MFF, MKLN1, MKNK1, MKNK2, MLX, MNAT1, MOGAT1, MOGAT2, MOGAT3, MON1A, MON1B, MORN3, MOV10L1, MPDZ, MPHOSPH6, MPV17, MRGBP, MROH1, MROH2A, MROH2B, MRPL10, MRPL16, MRPL19, MRPL21, MRPL22, MRPL28, MRPL50, MRPL54, MRPS15, MRPS26, MRPS28, MSL1, MSL3, MST1, MTAP, MTF2, MTMR10, MTMR12, MTPN, MTTP, MUSK, MYH10, MYH11, MYH14, MYH9, MYLIP, MYO7A, NAA50, NAP1L1, NAP1L4, NCAM2, NDUFA2, NEGR1, NEO1, NEUROG1, NEUROG2, NEUROG3, NF2, NFASC, NGDN, NHP2, NME7, NOC3L, NOCT, NOS1, NOS2, NOS3, NPRL3, NR4A1, NR4A2, NR4A3, NRCAM, NRXN2, NRXN3, NTAQ1, NUP205, OCIAD1, OGG1, OSBPL5, OSBPL8, OXCT1, OXCT2, PA2G4, PABIR1, PABIR2, PACSIN1, PACSIN2, PACSIN3, PAH, PALS1, PANK4, PAPOLA, PAPOLG, PARK7, PATJ, PATL1, PAX3, PAX6, PAX7, PBX1, PBX2, PBX3, PCBP1, PCBP2, PCBP3, PCDH15, PCF11, PCGF3, PCK1, PCK2, PCYT2, PDE1A, PDE1B, PDE1C, PDSS2, PDZD8, PERP, PEX11G, PGGHG, PGGT1B, PGM1, PGM3, PGM5, PHAF1, PHF1, PHF19, PHLDB1, PHLDB2, PI4KB, PIGU, PIK3C2A, PIK3C2B, PIKFYVE, PITRM1, PIWIL1, PIWIL2, PIWIL3, PIWIL4, PLA2G12A, PLA2G12B, PLA2G15, PLAA, PLAT, PLD1, PLD2, PLD3, PLEKHH1, PLEKHH2, PLG, PLIN1, PLIN2, PLIN3, PLIN4, PLK4, PLPP1, PLPP2, PLPP3, PLXDC1, PLXDC2, PNN, POFUT2, POLQ, PORCN, PPCDC, PPEF1, PPEF2, PPIL2, PPM1A, PPM1B, PPM1E, PPM1F, PPP3CA, PPP3CB, PPP3CC, PPP4R3A, PPP6R1, PPP6R2, PPP6R3, PRDX4, PRDX5, PRKAR2A, PRKAR2B, PRKCD, PRKCQ, PRMT5, PRPS1, PRPS2, PRUNE2, PSEN1, PSEN2, PSMC2, PSMD9, PTGDR, PTGER2, PTGER3, PTGER4, PTGIR, PTK2, PTK2B, PTPN3, PTPN4, PTRHD1, QRSL1, RAB14, RAB3GAP2, RAB4A, RAB4B, RAB8A, RAB8B, RANBP2, RANBP6, RAPH1, RASSF10, RASSF9, RBM10, RBM22, RBM42, RBM5, REEP1, REEP2, REEP3, REEP4, RER1, RGN, RGPD1, RGPD2, RGPD3, RGPD4, RGPD5, RGPD6, RGPD8, RIC8A, RIC8B, RINT1, RNF126, RNF13, RNF167, RNF181, ROBO1, ROBO2, ROBO3, RPIA, RPL10, RPL10L, RPL36AL, RPLP1, RPP25, RPP25L, RPS3A, RPSA, RSBN1, RSBN1L, RTCB, RUFY1, RUFY2, RUFY3, RXRA, RXRB, RXRG, SACM1L, SAMHD1, SARDH, SARS2, SASS6, SBK1, SCAI, SCMH1, SCML2, SCO1, SCYL1, SEC14L1, SEC14L2, SEC14L3, SEC14L4, SEC14L5, SELENBP1, SERHL2, SETDB1, SF3B1, SFSWAP, SGCD, SGCG, SGCZ, SGPL1, SGSH, SH3BP1, SH3GL1, SH3GL2, SH3GL3, SHH, SIK1, SIK2, SLC18A3, SLC22A13, SLC25A11, SLC25A15, SLC25A2, SLC25A24, SLC25A25, SLC25A39, SLC25A40, SLC25A51, SLC25A52, SLC35A2, SLC5A7, SLC66A3, SLC7A1, SLC7A2, SLC7A3, SLU7, SMC3, SMC6, SMG6, SMPDL3A, SMPDL3B, SMU1, SNAP29, SNRK, SNTA1, SNTB1, SNTB2, SPACA3, SPACA5, SPACA5B, SPAG9, SPCS3, SPEF1, SPRED1, SPRED2, SPRED3, SPRTN, SRCAP, SREBF1, SREBF2, SRSF2, SSBP2, SSBP3, SSBP4, STARD3, STARD3NL, STMN1, STMN2, STMN4, STX17, SUCLG2, SUSD2, SVIP, SYT12, TACR1, TACR2, TACR3, TAF10, TAF12, TAF8, TAOK1, TAOK2, TAOK3, TARS1, TARS3, TBC1D22A, TBC1D22B, TBCC, TBK1, TBX20, TBXA2R, TBXAS1, TCAIM, TCF25, TCF7L1, TCF7L2, TEC, TECPR2, TFAP2A, TFAP2B, TFAP2C, TFAP2D, TFAP2E, TFAP4, TFB1M, THOC5, TIMM50, TIMP1, TIMP2, TIMP3, TIMP4, TK2, TLE1, TLE2, TLE3, TLE4, TM9SF3, TMEM167A, TMEM18, TMEM183A, TMEM184B, TMEM198, TMEM214, TMEM216, TMEM222, TMEM43, TMEM47, TMEM53, TMEM64, TMEM80, TMPRSS15, TMTC2, TNK2, TNPO1, TNPO2, TNS1, TNS2, TNS3, TOMM40, TOMM40L, TONSL, TOX, TOX2, TOX3, TOX4, TRA2A, TRA2B, TRAPPC11, TRAPPC4, TRAPPC6B, TRIM2, TRIM3, TRMT44, TRMT6, TRPT1, TSC2, TSGA10, TSHZ1, TSHZ2, TSHZ3, TSN, TSPAN6, TSPAN7, TTC7A, TTC7B, TTN, TUBGCP2, TWSG1, TXK, TYMS, UBASH3A, UBASH3B, UBE2A, UBE2B, UBE2G1, UBE2L3, UBE2R2, UBE4A, UBLCP1, UBQLN1, UBQLN2, UBQLN4, UBR1, UBR2, UBXN1, UBXN6, UBXN7, UFC1, UGT1A6, UGT2A1, UGT2A3, UGT2B10, UGT2B15, UGT2B17, UGT2B28, UGT2B4, UGT2B7, UNC5A, UNC5B, UNC5C, UNC5D, USH1G, USP12, USP14, USP20, USP33, USP46, VAMP1, VAMP7, VAV1, VAV2, VAV3, VEGFC, VEGFD, VPS13D, VPS25, VPS29, VPS33A, VPS35L, WARS2, WDHD1, WDR55, WDR70, WDR91, WNT4, WTIP, WWOX, XDH, XPR1, YME1L1, YPEL5, ZDHHC3, ZDHHC7, ZFR, ZFR2, ZMAT5, ZMPSTE24, ZMYM2, ZMYM3, ZMYM4, ZMYM6, ZNF207, ZNF423, ZNF521, ZNF800, ZNFX1, ZNHIT1, ZW10

Column: pgen.1007688.s015.xls-HSA_INPARALOG_BP_list-Unnamed_1
Genes (42): AKTIP, ARF1, ASF1B, BAG6, BCAP31, BIRC2, BLOC1S6, CALM1, CDK6, DLG1, ELOC, EPN1, ERBB3, FHL2, FXR2, GSK3B, GTF2F1, HDAC2, HDAC5, LSM1, MAP3K10, MYC, NCOR1, NINL, PAICS, PCBD1, PRKCA, PSMD11, PSMD2, PTEN, RAN, RELA, RHOA, SF3A2, SMAD1, SNAP25, SPTBN1, TRAF6, TRIP13, UBE2I, UNC119, VCP

Column: pgen.1007688.s015.xls-HSA_INPARALOG_BP_list-Unnamed_2
Genes (1009): AADAT, AAK1, AAR2, ABCA3, ABCB7, ABCD1, ABCD2, ABHD1, ABHD12, ABHD12B, ABHD3, ACBD3, ACER2, ACTL6A, ACTL6B, ACTN1, ACTN2, ACTN3, ACTN4, ACYP1, ADA2, ADD1, ADD2, ADD3, ADHFE1, ADI1, ADISSP, ADK, ADO, ADRA1A, AFG3L2, AGAP1, AGAP2, AGAP3, AGK, AGL, AGPS, AHCY, AKAP13, AKR1B1, AKR1B10, ALDH4A1, ALDOA, ALDOB, ALDOC, ALG9, ALPG, ALPI, ALPL, ALPP, ALS2, ALS2CL, AMD1, ANAPC7, ANKRD49, ANKS4B, AP1B1, AP1G1, AP1M1, AP2B1, AP2M1, APBB1IP, ARF6, ARGLU1, ARHGAP17, ARHGAP44, ARHGEF18, ARHGEF2, ARIH1, ARL5A, ARL5B, ARL6IP5, ARPC2, ARPP19, ARV1, ASCC2, ASCL1, ASL, ASRGL1, ATAT1, ATCAY, ATF7IP, ATG7, ATG9A, ATG9B, ATOSA, ATP1B1, ATP1B2, ATP1B3, ATP1B4, ATP6V0A1, ATP6V0A4, ATP6V0E1, ATP7A, ATP7B, ATXN2, ATXN2L, ATXN7L3, AUH, AWAT1, AWAT2, B4GALT7, B9D2, BAG2, BBS4, BBS9, BBX, BCAS2, BCAT1, BCAT2, BCORL1, BICC1, BICD1, BICD2, BLOC1S1, BLVRB, BMP2K, BNIP2, BNIPL, BRD7, BRSK1, BRSK2, BTBD10, BTBD3, BTBD6, BTF3, BTF3L4, BTK, BUB1, BUB3, BUD23, C3orf38, C5orf22, C6orf136, CAPN1, CAPN2, CAPN9, CARHSP1, CASP3, CASP7, CCDC174, CCDC22, CCDC43, CCND1, CCND2, CCND3, CCNG1, CCNG2, CCNH, CDA, CDC34, CDC7, CDIP1, CDK14, CDK5, CDKAL1, CDO1, CEP104, CEP135, CFAP52, CHAT, CHD1, CHD2, CHDH, CHIC1, CHIC2, CHKA, CHKB, CHL1, CHLSN, CHRD, CHRNA2, CHRNA3, CHRNA4, CHRNA6, CHTF18, CIB2, CIB3, CLINT1, CLNS1A, CLP1, CLSTN1, CLSTN2, CLSTN3, CLTC, CLTCL1, CLXN, CNBD2, CNEP1R1, CNTNAP1, CNTNAP2, CNTNAP3, CNTNAP3B, CNTNAP4, CNTNAP5, CNTROB, COA1, COA5, COG2, COLEC11, COPG1, COPS3, CORIN, CORO1A, CORO1C, CORO6, COX5B, COX6A1, COX6A2, CPOX, CPSF2, CRIPT, CRY1, CRY2, CS, CSDC2, CSPG4, CSRP1, CSRP2, CSRP3, CTNNA1, CTNNA2, CTNNBL1, CTSF, CUL2, CWF19L1, CYB5A, CYB5B, CYB5R1, CYB5R3, CYP3A4, CYP3A43, CYP3A5, CYP3A7, DAB1, DAB2, DARS1, DAXX, DBT, DCAF1, DCC, DCTN2, DCTN4, DCTN5, DCUN1D4, DCUN1D5, DDX1, DDX31, DDX46, DEAF1, DGAT2, DGAT2L6, DGKE, DHH, DHRS7, DIP2A, DIP2B, DIP2C, DNAH7, DNAJC6, DNAJC8, DNAL1, DPEP1, DPM1, DPY30, DPYD, DRC1, DSCAM, DSCAML1, DTNA, DTNB, DUS2, DUSP6, DUSP7, DUSP9, DYNLL2, DYNLRB2, DYNLT5, ECH1, ECI1, ECPAS, EFHB, EFHD1, EFHD2, EHMT1, EHMT2, EIF1, EIF1B, EIF2B1, EIF2B5, EIF4EBP1, EIF4EBP2, ELMO1, ELMO2, ELOB, ELOVL6, EMC2, EMC7, EMX1, EMX2, ENSA, EPB41, EPB41L1, EPB41L2, EPB41L3, EPB41L4A, EPC1, EPC2, EPS15, EPS15L1, ERI2, ERMP1, ERP29, ETFA, EVI5, EVI5L, EXOC4, FAM13A, FAM13B, FAM13C, FAM151A, FAM151B, FAM193A, FAM50A, FAM50B, FASTKD4, FAT2, FAT3, FDX1, FDXR, FHOD3, FITM2, FKBP6, FLCN, FOXB1, FOXB2, FRRS1, FUZ, GABARAP, GAK, GALNT1, GALNT13, GBF1, GCAT, GCC1, GEMIN5, GFM1, GINS1, GIPC1, GIPC2, GIPC3, GLOD4, GMPPA, GNG13, GPI, GPR139, GPR158, GPR179, GRHPR, GSTZ1, GTF2A1, GTF3A, GUCY2D, GUCY2F, H1-1, H1-2, H1-3, H1-4, H1-5, H1-6, H2AZ1, H2AZ2, H3-3A, H3-3B, HDLBP, HEATR3, HECA, HGF, HIBCH, HIP1, HIP1R, HMCES, HMGCL, HMGCLL1, HNRNPA1, HNRNPA1L2, HNRNPA2B1, HNRNPA3, HNRNPL, HNRNPLL, HPS4, HSD17B4, HSPA4, HSPA4L, HSPH1, HTRA2, HTRA3, HTT, HUWE1, IBA57, IFT122, IGSF9, IHH, IKBKE, IKZF5, ILF2, ING1, ING2, INTS10, INTS11, IPO13, IPO5, ITK, ITPR1, ITPR2, ITPR3, KANSL3, KAT7, KAZN, KCNH1, KCNH5, KCNJ12, KCNJ14, KCNJ2, KCNJ4, KCNJ5, KCNJ9, KCNMA1, KCNT1, KCNT2, KCTD20, KIAA0319, KIAA0319L, KIF16B, KIF3A, KLHDC4, KPNA3, KPNA4, L1CAM, LAMP1, LAMP2, LAMTOR4, LEF1, LIMD1, LIPA, LIPF, LIPJ, LIPK, LIPM, LIPN, LMX1A, LMX1B, LPA, LRP11, LRRC20, LRRN1, LRRN2, LRRN3, LSAMP, LTAP1, LTN1, LUC7L, LUC7L2, LYZL4, LYZL6, MAF, MAFA, MAFB, MAP2K4, MAPK8IP3, MBD2, MBD3, MBD5, MBOAT1, MBOAT2, MCC, MCMBP, MCPH1, MEF2A, MEF2C, MEF2D, MEGF8, METTL18, MFF, MKLN1, MKNK1, MKNK2, MLX, MNAT1, MOGAT1, MOGAT2, MOGAT3, MON1A, MON1B, MORN3, MOV10L1, MPDZ, MPHOSPH6, MPV17, MRGBP, MROH1, MROH2A, MROH2B, MRPL10, MRPL16, MRPL19, MRPL21, MRPL22, MRPL28, MRPL33, MRPL50, MRPL54, MRPS15, MRPS26, MRPS28, MSL1, MSL3, MST1, MTAP, MTF2, MTMR10, MTMR12, MTPN, MTTP, MUSK, MYH10, MYH11, MYH14, MYH9, MYLIP, MYO7A, NAA50, NAP1L1, NAP1L4, NCAM2, NDUFA2, NEGR1, NEO1, NEUROG1, NEUROG2, NEUROG3, NF2, NFASC, NFS1, NGDN, NHP2, NME7, NOC3L, NOCT, NOS1, NOS2, NOS3, NPRL3, NR4A1, NR4A2, NR4A3, NRCAM, NRXN2, NRXN3, NTAQ1, NUP205, OCIAD1, OGG1, OSBPL5, OSBPL8, OXCT1, OXCT2, PA2G4, PABIR1, PABIR2, PACSIN1, PACSIN2, PACSIN3, PAH, PALS1, PANK4, PAPOLA, PAPOLG, PARK7, PATJ, PATL1, PAX3, PAX6, PAX7, PBX1, PBX2, PBX3, PCBP1, PCBP2, PCBP3, PCDH15, PCF11, PCGF3, PCK1, PCK2, PCYT2, PDE1A, PDE1B, PDE1C, PDSS2, PDZD8, PERP, PEX11G, PGGHG, PGGT1B, PGM1, PGM3, PGM5, PHAF1, PHF1, PHF19, PHLDB1, PI4KB, PIGU, PIK3C2A, PIK3C2B, PIKFYVE, PITRM1, PIWIL1, PIWIL2, PIWIL3, PIWIL4, PLA2G12A, PLA2G12B, PLA2G15, PLAA, PLAT, PLD1, PLD2, PLD3, PLEKHH1, PLEKHH2, PLG, PLIN1, PLIN2, PLIN3, PLIN4, PLK4, PLPP1, PLPP2, PLPP3, PLXDC1, PLXDC2, PNN, POFUT2, POLQ, PORCN, PPCDC, PPEF1, PPEF2, PPIL2, PPM1A, PPM1B, PPM1E, PPM1F, PPP3CA, PPP3CB, PPP3CC, PPP4R3A, PPP4R3B, PPP6R1, PPP6R2, PPP6R3, PRAF2, PRDX4, PRDX5, PRKAR2A, PRKAR2B, PRKCD, PRKCQ, PRMT5, PRPS1, PRPS1L1, PRPS2, PRUNE2, PSEN1, PSEN2, PSMC2, PSMD9, PTGDR, PTGER2, PTGER3, PTGER4, PTGIR, PTK2, PTK2B, PTPN3, PTPN4, PTRHD1, QRSL1, RAB14, RAB3GAP2, RAB4A, RAB8A, RAB8B, RANBP2, RANBP6, RAPH1, RASSF10, RASSF9, RBM10, RBM22, RBM42, RBM5, REEP1, REEP2, REEP3, REEP4, RER1, RGN, RGPD2, RGPD3, RGPD4, RGPD6, RGPD8, RIC8A, RIC8B, RINT1, RNF115, RNF126, RNF13, RNF167, RNF181, ROBO1, ROBO2, ROBO3, RPIA, RPL10, RPL10L, RPL36A, RPL36AL, RPLP1, RPP25, RPP25L, RPS3A, RSBN1, RSBN1L, RTCB, RUFY1, RUFY2, RUFY3, RXRA, RXRB, RXRG, SACM1L, SAMHD1, SARDH, SARS2, SASS6, SBK1, SCAI, SCMH1, SCML2, SCO1, SCYL1, SEC14L1, SEC14L2, SEC14L3, SEC14L4, SEC14L5, SELENBP1, SERHL2, SETDB1, SF3B1, SFSWAP, SGCD, SGCG, SGCZ, SGPL1, SGSH, SH3GL1, SH3GL2, SH3GL3, SHH, SIK2, SLC18A3, SLC22A13, SLC25A11, SLC25A15, SLC25A2, SLC25A24, SLC25A25, SLC25A39, SLC25A40, SLC25A51, SLC25A52, SLC35A2, SLC5A7, SLC66A3, SLC7A1, SLC7A2, SLC7A3, SLU7, SMC3, SMC6, SMG6, SMPDL3A, SMPDL3B, SMU1, SNAP29, SNRK, SNTA1, SNTB1, SNTB2, SPACA3, SPACA5, SPACA5B, SPAG9, SPCS3, SPEF1, SPRED1, SPRED2, SPRED3, SPRTN, SRCAP, SREBF1, SREBF2, SRSF2, SSBP2, SSBP3, SSBP4, STARD3, STARD3NL, STMN1, STMN2, STMN4, STX17, SUCLG2, SUSD2, SVIP, SYT12, TACR1, TACR2, TACR3, TAF10, TAF12, TAF8, TAOK1, TAOK2, TAOK3, TARS1, TARS3, TBC1D22A, TBC1D22B, TBCC, TBK1, TBX20, TBXA2R, TBXAS1, TCAIM, TCF25, TCF7L1, TCF7L2, TEC, TECPR2, TFAP2A, TFAP2B, TFAP2C, TFAP2D, TFAP2E, TFAP4, TFB1M, THOC5, TIMM50, TIMP1, TIMP2, TIMP3, TIMP4, TK2, TLE1, TLE2, TLE3, TLE4, TM9SF3, TMEM167A, TMEM179, TMEM18, TMEM184B, TMEM185A, TMEM185B, TMEM198, TMEM214, TMEM216, TMEM222, TMEM43, TMEM47, TMEM53, TMEM64, TMEM80, TMPRSS15, TMTC2, TNK2, TNPO1, TNPO2, TNS1, TNS2, TNS3, TOMM40, TOMM40L, TONSL, TOX, TOX2, TOX3, TOX4, TRA2A, TRA2B, TRAPPC11, TRAPPC4, TRAPPC6B, TRIM2, TRIM3, TRMT44, TRMT6, TRPT1, TSC2, TSGA10, TSHZ1, TSHZ2, TSHZ3, TSN, TSPAN6, TSPAN7, TTC7A, TTC7B, TTN, TUBGCP2, TWSG1, TXK, TYMS, UBA52, UBASH3A, UBASH3B, UBE2A, UBE2B, UBE2G1, UBE2L3, UBE2R2, UBE4A, UBLCP1, UBQLN1, UBQLN2, UBQLN4, UBR1, UBR2, UBXN1, UBXN6, UBXN7, UFC1, UGT2A1, UGT2A3, UGT2B10, UGT2B11, UGT2B15, UGT2B17, UGT2B28, UGT2B4, UGT2B7, UNC5A, UNC5B, UNC5C, UNC5D, USH1G, USP12, USP14, USP20, USP33, USP46, VAMP1, VAMP2, VAMP7, VAV1, VAV2, VAV3, VEGFC, VEGFD, VPS13D, VPS25, VPS29, VPS33A, VPS35L, WARS2, WDHD1, WDR55, WDR70, WDR91, WNT4, WTIP, WWOX, XDH, XPR1, YME1L1, YPEL5, ZDHHC3, ZDHHC7, ZFR, ZFR2, ZMAT5, ZMPSTE24, ZMYM2, ZMYM3, ZMYM4, ZMYM6, ZNF207, ZNF423, ZNF521, ZNF800, ZNFX1, ZNHIT1, ZW10

Column: pgen.1007688.s015.xls-HSA_INPARALOG_BP_list-Unnamed_3
Genes (41): AKTIP, ARF1, ASF1B, BAG6, BCAP31, BIRC2, BLOC1S6, CALM1, CDK6, DLG1, ELOC, EPN1, ERBB3, FHL2, FXR2, GSK3B, GTF2F1, HDAC2, HDAC5, LSM1, MAP3K10, MYC, NCOR1, NINL, PAICS, PCBD1, PRKCA, PSMD11, PSMD2, RAN, RELA, RHOA, SF3A2, SMAD1, SNAP25, SPTBN1, TRAF6, TRIP13, UBE2I, UNC119, VCP
